Paper: PMC3059204
Source: Rummagene, which extracts columns of genes from supplementary tables. Genes are given as human symbols even where the study used another organism, and not in the table's order.

Column: pone.0017666.s010.xls-Human-Gene
Caption: interactions for quite a few RrmiRs (including miRNAs from the most common RrmiR families, **Table S8**)  List of RrmiR-target pairs validated by biological experiments mined from various sources.(XLS)  Click here for additional data file
Genes (62): MMP13 BACE1 ETS1 TJP1 POU2F2 MAPK1 BCL6 ATF2 NCOA6 SMO CBX7 RASA1 CDKN1A RAB34 KLK10 NIT1 CXCR4 PRMT5 REST CYP8B1 HMGA2 MCL1 E2F1 RBMXL1 ATM HOMER1 VEGFA AP2M1 NFKB1 MITF GPHN PRDM1 RB1 EYA1 IL1A RGS2 PTPRN2 BCL2 NPNT HTR1B MERTK ARHGAP32 E2F6 ARPC5L MPL FOSB MAP3K8 SOX4 CDH1 CD40 ABCC1 RFX4 GRN FOXO1 GABPA CDC42 RAB9B CYP7A1 ERBB2 LRP1 PDGFRB SLC12A5
